Paper: PMC2873497
Source: Rummagene, which extracts columns of genes from supplementary tables. Genes are given as human symbols even where the study used another organism, and not in the table's order.

Column: 1423-0127-17-30.nxml--Gene_name
Caption: changes to the transcription of proteins. Real-time PCR was carried out using an ABI PRISM**1**  Primers and probes for real-time PCRPDHBPRDX2PRDX4HSPA1AHSPD1HSP90AA1HSP90AB1GAPDHβ-actin
Genes (8): GAPDH, HSP90AA1, PRDX2, HSP90AB1, PRDX4, HSPA1A, HSPD1, PDHB

Column: 1423-0127-17-30-S1.DOC-0-Gene_name
Caption: Platinum software. Figures 4A and 4B show images of control and those treated with **1**  Additional file 1Proteins upregulated in RPE cells following exposure to 17-AAG. A table of name, IPI Accession number, function, molecular weight and isoelectric point of each protein upregulated in RPE cells following exposure to 17-AAG  Click here for file
Genes (23): TPI1, PSMB2, PSMC2, CFL1, KRT18, HNRNPK, NDRG1, IDH1, ENO1, EIF5A, NME2, AKR1A1, HSPD1, SOD1, MTAP, CNN3, PGK1, MCM9, ARHGDIA, GSTO1, UQCRC1, IMPA1, LDHA
